Paper: PMC3958348
Gene lists read by software from the paper's tables and supplementary files (Rummagene). Names were converted to human gene symbols, whatever the organism studied; row order is not kept.

Column: pmed.1001618.s003.docx-0-Nearest_Gene
Caption: variants shown to be robustly associated with BMI in a large-scale GWAS meta-analysis [33] (**Table S1**)  Independent genetic variants from a meta-analysis of GWASs for BMI included in weighted allelic score. *[33]. ±this value ranges from 0 to 1 and indicates the squared correlation between imputed and true genotypes. $SD change in sex- and age-specific BMI per allele increase.(DOCX)  Click here for additional data file
Genes (31): TMEM160, GNPDA2, TNNI3K, FTO, MAP2K5, PRKD1, QPCTL, SEC16B, CADM2, ZNF608, RPL27A, NEGR1, NRXN3, TMEM18, NUDT3, DNAJC27, GPRC5B, LRP1B, FANCL, SLC39A8, MC4R, KCTD15, BDNF, ETV5, TFAP2B, LINGO2, SH2B1, FAIM2, MTCH2, PTBP2, MTIF3
